Paper: PMC3490706
Gene lists read by software from the paper's tables and supplementary files (Rummagene). Names were converted to human gene symbols, whatever the organism studied; row order is not kept.

Column: v1.xml-Table_1-Unnamed_1
Genes (18): AMACR ANO10 APTX CANT1 COQ8A CYP27A1 DES FXN MRE11 PHEX POLG SACS SETX SIL1 SYNE1 SYT14 TTPA TWNK

Column: v1.xml-Table_1-GENE
Genes (28): AMACR ANO10 APTX ATCAY ATM CA8 COQ8A CYP27A1 FXN HEXA MARS2 MRE11 MTTP PEX10 PEX16 PEX2 PEX7 PHYH POLG RUBCN SACS SETX SIL1 SYNE1 SYT14 TDP1 TTPA VLDLR

Column: v1.xml-Table_2-Disease
Genes (8): APTX CANT1 COQ8A CYP27A1 MRE11 PHEX SETX TTPA
